Gene lists read by software from the paper's tables and supplementary files (Rummagene). Names were converted to human gene symbols, whatever the organism studied; row order is not kept.

Genes (121): VIM, CD44, ITGA4, IL1B, LOXL3, NID2, ITGB1, PDGFRB, COMP, APP, ESM1, CSF1, CCBE1, XYLT1, OGN, SOD1, TGFBI, COL8A1, GREM1, GLO1, PAPPA, TGFB1, TIMP3, ADAM9, LUM, EFEMP1, CHSY3, P3H1, FGF7, PLOD2, CTSA, LTBP2, SCRG1, VEGFC, MXRA8, NID1, C1R, ADAM17, C1S, MASP1, FBLN5, P4HA1, CCL7, COL11A1, TGFBR3, MMP1, VASN, CXCL6, ASPN, PTN, DPT, WFIKKN2, MXRA5, ADAMTS12, SERPINB6, TGFB2, SERPINE1, SDCBP, IL6ST, SLPI, GAS6, EPYC, IL6, FAP, THBS3, CCDC80, SFRP2, PODN, TNC, PLOD3, EXT1, IGFBP6, PLS3, LAMC2, ZYX, NDNF, LAMB2, ITGB5, SSC5D, CXCL16, PDGFRL, MMP19, LCN2, PLOD1, FGF21, ANGPTL4, HPX, CRTAC1, CXCL8, VCAM1, CXCL1, SERPINF1, MMP3, SEMA3C, MMP8, B2M, CTSS, P4HA2, FBLIM1, OSM, GPC1, CHPF, DCN, INHBE, TNFAIP6, ADAMTS4, COL18A1, IL11, TIMP1, CTSB, RARRES2, CRTAP, PRELP, INHBA, IGFBP5, SMOC2, SEMA7A, ECM2, C1QTNF6, ICAM1, CSPG4
Column: 13287_2020_1706_MOESM2_ESM.xlsx-EMCMIL_Function-Gene_names
Caption: Additional file 2: Supplementary 3. Table with data used for the heatmap

Paper: PMC7238576
